Paper: PMC4788919
Gene lists read by software from the paper's tables and supplementary files (Rummagene). Names were converted to human gene symbols, whatever the organism studied; row order is not kept.

Column: 12864_2016_2538_MOESM3_ESM.xlsx-Sheet1-Gene_Code
Genes (65): ADIPOQ, ADRB1, ADRB2, AGBL4, AGER, APOE, ASB4, BTNL2, CCDC57, CFAP65, CNOT9, CPEB4, CREB1, CYP27A1, DMXL2, ELAVL4, EPB41L4B, ERBB4, ESR1, FANK1, FBXL19, GAD2, GHR, GNB3, GRID1, HMGA1, HSD17B12, KL, KLF13, LCORL, LEPR, LIPC, LMX1B, MARK3, MEIS1, NHEJ1, NLRC3, NTRK2, PARD6A, PLCD4, PPARGC1A, PRDM2, PRKD1, PRKN, RABEP1, RETN, SCD, SCMH1, SMG6, SSPN, STK36, STX1B, SUCLG2, TAS2R38, TBX15, TP53, TTLL4, UCP1, USP37, VEGFA, VEGFB, VIL1, WARS2, ZNF142, ZNRF3
